Source: Rummagene, which extracts columns of genes from supplementary tables. Genes are given as human symbols even where the study used another organism, and not in the table's order.

Genes (15): CCNA2 CCNB1 CCNB2 CD44 EPCAM ETV1 FOSL1 FOXA2 ID1 KRT8 MKI67 NANOG POU5F1 PROM1 SNAI1
Column: CAM4-10-867-s001.docx-2-Unnamed_0
Caption: with primary antibody for 1 hour (primary antibody list is documented in supplementary Table **S6**)  Supplementary Material  Click here for additional data file

Genes (6): CCNA2 CD44 MKI67 NANOG POU5F1 SNAI1
Column: CAM4-10-867-s001.docx-5-Antibody
Caption: with primary antibody for 1 hour (primary antibody list is documented in supplementary Table **S6**)  Supplementary Material  Click here for additional data file

Genes (16): CCNA2 CCNB1 CCNB2 CD44 EPCAM ETV1 FOSL1 FOXA2 HMGA2 ID1 KRT8 MKI67 NANOG POU5F1 PROM1 SNAI1
Column: CAM4-10-867-s001.docx-6-Gene
Caption: with primary antibody for 1 hour (primary antibody list is documented in supplementary Table **S6**)  Supplementary Material  Click here for additional data file

Paper: PMC7897946
